Paper: PMC5552340
Gene lists read by software from the paper's tables and supplementary files (Rummagene). Names were converted to human gene symbols, whatever the organism studied; row order is not kept.

Column: pntd.0005791.s014.xlsx-S4_Table-Unnamed_1
Caption: protein, RNA pseudouridylate synthase (PVX_080660) had a unique sequence in all 33 genomes aligned (**S4 Table**)  Frequency of protein sequence polymorphisms in Thai P. vivax strains.(XLSX)  Click here for additional data file
Genes (397): ABCF1, INTU, ZDHHC2, PES1, CCT3, DPYSL2, DCP2, KMT5A, TPRKB, RIOK2, PRL, AURKA, NMT1, GATB, MCM7, TKT, PEBP1, TIMM50, ORC1, SLBP, RPS6, TP53RK, PIGK, GAR1, GTF2H5, RPS24, RPL31, CCT4, RTCB, RPS2, NUF2, RPS15, TRAPPC3, DNAJC5, UBE2N, TIMM23, MCM8, NDC80, NMNAT1, CCT7, HDAC1, DHODH, COX17, SLC5A7, PMS1, PPP3R1, DKC1, RPL17, PRPF3, PIGH, ATG5, TCF25, SEC13, POFUT2, UROD, TAP2, U2AF1, MAPK1, ROM1, SRP9, VPS16, KIN, MUS81, RER1, VPS53, TERF1, ALAD, RPA2, RAB2A, MT-CO1, TRAP, RAD50, TIMM9, U2AF2, MIF, TBP, EXOSC4, PEPC, SUPT4H1, EMC2, VPS35, HMGB2, CYP19A1, MT-CO3, SUPT5H, POR, CELF2, AP1M1, COX6B1, SAMM50, RPA3, HMBS, ZDHHC7, UBE4B, UBP1, MCM6, DGAT1, SOD2, RPN2, USB1, TIMM13, CRMP1, CCT2, TRMT61A, PNP, RPL34, PANK1, PLVAP, MCM2, FCF1, ABCB6, URM1, MYL12B, DDX39B, MND1, ERCC4, SETD7, AQP2, PREB, EXOSC9, CLK3, SEPSECS, GMDS, DLC1, NAPRT, TAF10, PPOX, ZNG1A, TOP3A, FEN1, TEP1, PLP2, ORC2, ZDHHC8, WIPI1, DPM3, SMPD2, PRMT1, ABCB5, NTF4, OGG1, MCM9, SEC63, SGMS1, PIK3R4, VWA1, SRP19, EMC4, NAB2, PSTK, SPO11, ARF1, CHMP2A, KDELR1, COASY, FH, RPL32, DPYSL4, MAS1, UBA2, ATG12, ATP5IF1, BCKDHB, POP1, PIGO, RPL3, POLR2A, ADA2, CDIPT, PRPF19, USP13, CYTH1, RIOK1, PGM2, METAP2, ASL, GPAA1, UNG, EMC3, HMGB1, SENP1, CEP76, VPS26A, SRP54, SRPK1, SGMS2, VPS29, TRAPPC2L, CIAO3, VPS4A, EIF4G1, RPLP1, CTDSP1, NOP58, ANXA2, CETN3, PSD, CS, POLR2C, SRPK2, DBP, PRKG1, DDI1, ABCG2, SEC24A, HSP90B1, AASDHPPT, COQ2, SASS6, TGFBRAP1, MYCBP, CIAPIN1, PSMC5, HMGB3, RPL21, CETN2, SEC24B, PLP1, GFM2, TPT1, BCKDHA, RAD51, VPS18, DNAJC19, KDM1A, ZDHHC9, EXOSC7, DDX5, SYVN1, PDXK, THOC2, TAMALIN, POP4, RPL4, COX5B, NMD3, UBE2I, SENP2, RPS27, SRSF12, SUB1, ORC5, ZDHHC6, DBT, OSGEP, NDUFAB1, EXOSC3, CELF1, TRAPPC8, DDX19B, CIAO1, PARK7, CCT6A, PAM16, MSH6, AMT, TRAPPC1, SF3B6, TIMM44, SRP72, PARPBP, RPL27, ABCB4, SENP3, EXOSC10, ABCB7, RBX1, TRAPPC2, TSN, HAS1, PDCD11, RBP3, ISYNA1, PLAA, TIMM8A, PPP4C, NOP10, MTFMT, KRR1, KRI1, MED7, RPS19, ABCE1, BOP1, EBNA1BP2, PIKFYVE, EMG1, CETN1, RPN1, CCT5, DUSP1, PPEF1, DAB2, ATXN3, LYRM4, ATG7, RPL23, PIGQ, DNMT1, DIS3, U2SURP, VPS11, ZDHHC3, TERT, NUBP1, SRP14, TSR1, NUTF2, PAIP1, WRN, CCT8, PTPA, RPL38, EMC1, UFD1, MPC2, COX11, PDF, HM13, IMP3, ERAL1, PIGA, AK2, POLR2B, TIMM10, TMA7, PALM, ATG3, PRMT5, TIMM17A, DUSP12, HMGB4, GCH1, RPS26, PSMC2, SHPRH, RAB6A, GTF2H3, CPPED1, YRDC, ATPAF1, DMC1, PPAT, AHSA1, VPS51, COQ4, PSMD3, HACD1, VPS52, TAF7, ALAS1, KIF11, DPM1, FIS1, AKTIP, PRPF38A, SF1, ZDHHC5, CUL1, RNF5, UMPS, TIMM22, CRIPT, MPC1, STAT2, CENPA, MORN1, MBOAT2, PIGM, PCK2, SKP1, ERCC2, LMF1, CEP120, LCMT2, SRP68, MT-CYB, ZNF335, RAB18, GAPDH, UBE2M, RPL22, UCHL3, ATRX, OXA1L, RPL36A, GTF2H4, DHX38, COX19, GGPS1, TCP1, SPC25, NSF, SRSF4, EMC6, EXOSC1, TRAPPC4

Column: pntd.0005791.s012.xlsx-S2_Table-Unnamed_1
Caption: the combined 1970 P. vivax proteins identified, 1488 (75.5%) were identified in both samples (**S2 Table**)  Proteins identified from whole proteome analysis of P. vivax salivary gland sporozoites.(XLSX)  Click here for additional data file
Genes (434): CNOT1, PRKG1, SMARCA1, PIKFYVE, AK2, MAS1, EIF3D, POP4, RBM22, UQCRH, TKT, EMC2, EIF3K, TBL3, BDP1, TRMT1, TP53RK, RFC3, CCT2, SMC1A, HM13, PDF, CELF2, SF3B5, PPP4C, SF3A1, GLRX, ADSL, RPS27, SMC3, SNRPE, SNTG2, PNP, LYRM4, POLR1C, COX6B1, EIF3G, ZNF2, TGFBR2, MT-CO2, ZNF335, NAPRT, DDX23, UBC, POLR2A, PRPF4, PCK2, MAPK1, RAN, SNRPD1, SOD2, EXOSC9, DDX19B, VPS29, DHX36, SDHA, TARS1, EXOSC4, GARS1, DNA2, TRAPPC2, CNOT2, IMP4, MT-CYB, EIF5, UMPS, TRAPPC4, RPS10, PABPC1, UBE4B, SEC24B, RPL37, DDX1, MSH6, APP, URM1, GOSR2, LSM1, PSMC5, NMT1, GMPS, VPS26A, DLAT, VPS4A, SDHD, ISYNA1, CCT4, NR2E3, SGMS2, RACK1, PTGES3, PIGK, CIAPIN1, DUSP12, CCT7, OSBPL2, PTPA, EIF3I, RPL23, WDR12, SRP72, DHX9, NCBP2, MCAT, VPS18, RPL31, GRWD1, CCT6A, NUBP1, LSM5, HMGB1, CCT3, EXOSC1, RPN2, MBOAT2, ABCE1, HAT1, DKC1, DHX8, MCM7, VAMP8, SCO1, SRP19, EXOSC7, U2AF2, PAIP1, WDR26, POLR2G, TSN, CPSF3, PARK7, RPL4, CETN2, SMPD2, MCM6, MCM3, RPS15, RFC1, CWC15, PREB, LSM6, TOP2A, TCF25, CTDSP1, PIGO, SENP3, PSMD3, PDX1, TOMM7, PCSK2, CUL1, VPS11, EIF3L, PPEF1, SEC61B, THOC2, TAMALIN, PLRG1, PRPF19, TIMM13, SNRNP200, RER1, TIMM23, GLYAT, PEBP1, EMC4, RPL39, BCKDHA, NPLOC4, RFC5, SNRPG, NAB2, TIMM9, EIF3M, ADSS2, NUTF2, POLR3B, CEP76, LSM8, UQCR10, POLR2C, ADA2, DCP2, RBM8A, TOMM22, RPS19, DBR1, ZRANB2, PRPF8, SART1, GBP2, GGPS1, STK3, VIT, RPS21, EIF5A, BRI3, LSM3, PRPF3, UROD, SRSF12, APEH, SF3B6, TGS1, RPL35, RTN1, PTH2, GAPDH, SUPT4H1, PSMD14, SYN2, RBX1, AHSA1, SRP14, TAF10, TMEM171, SYVN1, RPL36A, CSE1L, ZDHHC7, ZDHHC3, SRP68, PRMT5, MED7, PSMC2, SRPK1, CARM1, DNM2, CIAO1, PSD, MDM2, UBA1, SLC35A2, SF3B3, EIF3F, HSPA2, MT-ATP6, ARF1, FEN1, USP14, SEC24A, SSB, TOMM40, RPL27, MCM2, POLR2E, ABCB4, AHCY, SEC61A1, CYP24A1, ANXA2, PRPF6, PRPF31, OSGEP, GFM2, RPN1, HSPD1, HMGB2, DHODH, EXOSC3, POLR2I, NSF, SEC63, TPT1, RPL36, KMT5A, PDXK, POFUT2, PLP1, ZDHHC5, GAR1, SUPT5H, POLR2B, TRAPPC3, KAT2A, CEP120, DDI1, POLR2H, PNKP, MED6, ERH, ROM1, DDX41, BUD31, SRSF4, RPL21, SRP54, ABCB5, YIF1A, CLK3, HMGB3, POLR2J, RAB2A, VPS16, ATP23, HSPA1A, USP13, TIMM17A, UCHL3, GLUD1, PLAA, CCT5, VTI1B, PRL, SNRPA, MIF, CCT8, DDX5, UBE2N, CNOT9, HPRT1, UFD1, NELFA, RFC2, CHMP2A, RPA3, XAB2, RPS3A, DDX39B, UBE2M, AP1M1, GK, SF3A3, NOP56, RFC4, PALM, EIF4A3, COX5B, GLS, DPH5, RBM25, COQ4, DNAJC5, DPH6, HSP90B1, BET1, EIF4G1, TRMT61A, MPC2, UQCRB, ISY1, MYL12B, RPS9, RPA1, RPL32, EXOSC10, ERCC2, DPYSL4, CHD1, EIF3C, TRAP, AMT, NUDC, SEC13, RTCB, GPI, DPM1, VPS45, GTF2H3, SETD7, LCMT2, PSMC4, RPL38, EIF3E, RAB6A, CRMP1, RPS26, UBA2, PGM2, DYNLL1, GMDS, CWC22, WIPI1, NOP58, GPAA1, WNT2, RPS24, RPS18, EMC1, NEDD8, DHX57, RPL3, METAP2, SNRPD3, OLA1, BNIP1, EIF3B, GTF2H4, SNRPF, AK1, ADA, SKP1, VPS35, PRMT1, CELF1, PEPC, BCKDHB, GCG, USP39, ALAD, PPP3R1, TIMM22, RPL34, GFPT1, DDX60, KDELR1, DBT, DUT, SNRPD2, CDIPT, DDX42, PGM1, EDF1, DHX15, RPS11, CENPA, TRAPPC5, SRCAP, RAB18, H2BC21, U2AF1, RPS2, PSMC1, NFU1, CYTH1, ZDHHC2, DIS3, RANBP1, MCM4, SRPK2, SF3B1, REEP5, CYP19A1, EIF3A
